Gene lists read by software from the paper's tables and supplementary files (Rummagene). Names were converted to human gene symbols, whatever the organism studied; row order is not kept.

Genes (7): CENPX DIO3 DIO2 MAB21L3 STS UBA7 ACKR2
Column: mmc1.docx-0-Unnamed_0

Paper: PMC9509294
